Paper: PMC11082410
Gene lists read by software from the paper's tables and supplementary files (Rummagene). Names were converted to human gene symbols, whatever the organism studied; row order is not kept.

Column: mmc8.xlsx-BRCA-Unnamed_1; mmc8.xlsx-COAD-Symbol; mmc8.xlsx-HNSC-Symbol; mmc8.xlsx-KIRC-Symbol; mmc8.xlsx-KIRP-Symbol; and 4 more
Genes (66): ACSL4, ALOX15, ANAPC11, BRCA1, CDC20, CDC34, CPSF3, CPSF4, DAZAP1, ELOB, ELOC, ENO1, EXOSC1, EXOSC2, EXOSC4, EXOSC5, EXOSC7, EXOSC8, EXOSC9, LPCAT3, LSM2, LSM4, LSM5, LSM7, MAGOH, MAGOHB, NAA38, NCBP1, NXT1, PABPN1, PNPT1, POMP, PPP1CA, PPP2R3B, PRPF19, PSMA1, PSMA2, PSMA3, PSMA4, PSMA5, PSMA6, PSMA7, PSMB1, PSMB2, PSMB3, PSMB4, PSMB5, PSMB7, PSMC1, PSMC3, PSMC4, PSMC5, PSMC6, PSMD13, PSMD14, PSMD3, PSMD4, PSMD8, PSME2, PYM1, RNF7, RNPS1, UBE2C, UBE2J2, UBE2M, UBE2S
